Paper: PMC8322413
Gene lists read by software from the paper's tables and supplementary files (Rummagene). Names were converted to human gene symbols, whatever the organism studied; row order is not kept.

Column: 41598_2021_94954_MOESM1_ESM.docx-1-Complement_related_gene
Caption: factors being involved in the classical pathway, including C1QA and C1QB (both r = 0.4**2**)  Supplementary Information
Genes (21): C1QA C1QB C1S C3 C3AR1 C5 C5AR1 C9 CD4 CD46 CD55 CD59 CD68 CFB CFH CR1 ITGAM ITGAX ITGB2 MASP2 SERPING1
